Gene lists read by software from the paper's tables and supplementary files (Rummagene). Names were converted to human gene symbols, whatever the organism studied; row order is not kept.

Genes (1383): A3GALT2 A4GALT AACS AADAC AASDH ABCA1 ABCA12 ABCA2 ABCA3 ABCA4 ABCA5 ABCA7 ABCA8 ABCB11 ABCB4 ABCD1 ABCD2 ABCD3 ABCD4 ABCG1 ABCG4 ABHD1 ABHD11 ABHD12 ABHD12B ABHD15 ABHD16A ABHD16B ABHD2 ABHD3 ABHD4 ABHD5 ABHD6 ABO ACAA1 ACAA2 ACACA ACACB ACAD10 ACAD11 ACAD8 ACAD9 ACADL ACADM ACADS ACADSB ACADVL ACAT1 ACAT2 ACBD3 ACBD4 ACBD5 ACBD7 ACER1 ACER2 ACER3 ACLY ACOT1 ACOT11 ACOT12 ACOT13 ACOT2 ACOT4 ACOT6 ACOT7 ACOT8 ACOX1 ACOX2 ACOX3 ACOXL ACP3 ACP6 ACSBG1 ACSBG2 ACSF2 ACSF3 ACSL1 ACSL3 ACSL4 ACSL5 ACSL6 ACSM1 ACSM2A ACSM2B ACSM3 ACSM4 ACSM5 ACSM6 ACSS1 ACSS2 ACSS3 ADGRF1 ADGRF5 ADH1A ADH1B ADH1C ADH4 ADH5 ADH6 ADH7 ADHFE1 ADIPOQ ADIPOR1 ADIPOR2 ADM ADORA1 ADRA2A ADTRP AFP AGAP2 AGK AGMO AGPAT1 AGPAT2 AGPAT3 AGPAT4 AGPAT5 AGPS AIG1 AJUBA AKR1A1 AKR1B1 AKR1B10 AKR1B15 AKR1C1 AKR1C2 AKR1C3 AKR1C4 AKR1D1 AKR7A2 AKT1 AKT2 ALDH1A1 ALDH1A2 ALDH1A3 ALDH1L2 ALDH3A1 ALDH3A2 ALDH3B1 ALDH3B2 ALDH8A1 ALG1 ALG10 ALG10B ALG11 ALG12 ALG13 ALG14 ALG2 ALG3 ALG6 ALG8 ALG9 ALK ALKBH7 ALOX12 ALOX12B ALOX15 ALOX15B ALOX5 ALOX5AP ALOXE3 AMACR AMBRA1 ANG ANGPTL3 ANGPTL4 ANGPTL8 ANKRD23 ANO9 ANXA1 AOAH AOX1 APOA1 APOA2 APOA4 APOA5 APOB APOBEC1 APOBR APOC1 APOC2 APOC3 APOC4 APOD APOE APOF APOH APOL1 APOL2 APOL4 APOL5 APP APPL2 AQP8 ARMC5 ARSA ARV1 ASAH1 ASAH2 ASAH2B ASMT ASPG ASXL3 ATF2 ATG14 ATG4A ATM ATP1A1 ATP5F1A ATP5F1B ATP6V1B1 ATP8B1 AUH AVIL AVP AVPR1A AWAT1 AWAT2 B3GALNT1 B3GALT1 B3GALT2 B3GALT4 B3GALT5 B3GNT5 B4GALNT1 B4GALNT2 B4GALT1 B4GALT3 B4GALT4 B4GALT5 B4GALT6 BAAT BAX BBS1 BBS4 BCAT1 BCAT2 BCKDHB BCL11B BCO1 BCO2 BDH1 BDH2 BECN1 BGLAP BMP2 BMP5 BMP6 BMX BPNT1 BPNT2 BRCA1 BSCL2 BTN2A1 C1QTNF2 C20orf173 C3 CACNA1H CAPN2 CAT CAV1 CAV3 CBR1 CBR4 CCDC3 CCL19 CCL21 CCN1 CCR7 CD19 CD36 CD74 CDIPT CDS1 CDS2 CEACAM1 CEBPA CEL CEPT1 CERK CERKL CERS1 CERS2 CERS3 CERS4 CERS5 CERS6 CERT1 CES1 CES2 CETP CFTR CGA CH25H CHAT CHKA CHKB CHP1 CHPT1 CHRM5 CHST10 CIDEA CIDEB CIDEC CISH CLCN2 CLN3 CLN6 CLN8 CLPS CLPSL1 CLPSL2 CLU CNEP1R1 CNR1 COMT COQ2 COX10 CPNE1 CPNE7 CPS1 CPT1A CPT1B CPT1C CPT2 CPTP CRABP2 CRAT CREB1 CREBL2 CREM CRH CRK CRKL CRLS1 CROT CRPPA CRTC3 CRYL1 CSNK1G2 CTDNEP1 CTH CUBN CWH43 CYB5R1 CYB5R2 CYB5R3 CYGB CYP11A1 CYP11B1 CYP11B2 CYP17A1 CYP19A1 CYP1A1 CYP1A2 CYP1B1 CYP21A2 CYP24A1 CYP26A1 CYP26B1 CYP26C1 CYP27A1 CYP27B1 CYP27C1 CYP2A13 CYP2A6 CYP2A7 CYP2B6 CYP2C18 CYP2C19 CYP2C8 CYP2C9 CYP2D6 CYP2D7 CYP2E1 CYP2F1 CYP2J2 CYP2R1 CYP2S1 CYP2U1 CYP2W1 CYP39A1 CYP3A4 CYP3A43 CYP3A5 CYP3A7 CYP46A1 CYP4A11 CYP4A22 CYP4B1 CYP4F11 CYP4F12 CYP4F2 CYP4F22 CYP4F3 CYP4F8 CYP4V2 CYP4X1 CYP4Z1 CYP51A1 CYP7A1 CYP7B1 CYP8B1 DAB2 DAGLA DAGLB DBI DCAF5 DDHD1 DDHD2 DDX20 DECR1 DECR2 DEGS1 DEGS2 DGAT1 DGAT2 DGAT2L6 DGKA DGKB DGKD DGKE DGKG DGKH DGKI DGKK DGKQ DGKZ DHCR24 DHCR7 DHDDS DHH DHRS11 DHRS2 DHRS3 DHRS4 DHRS4L2 DHRS7 DHRS7B DHRS9 DISP3 DKK3 DKKL1 DNAJC15 DNAJC19 DOLK DOLPP1 DPAGT1 DPEP1 DPEP2 DPM1 DPM2 DPM3 EBP EBPL ECH1 ECHDC1 ECHDC2 ECHDC3 ECHS1 ECI1 ECI2 EDF1 EDN1 EDN2 EDNRB EEF1A2 EFR3A EFR3B EGR1 EHHADH EIF6 ELOVL1 ELOVL2 ELOVL3 ELOVL4 ELOVL5 ELOVL6 ELOVL7 ENPP2 ENPP6 ENPP7 EPHA8 EPHX1 EPHX2 EPHX3 ERFE ERG28 ERLIN1 ERLIN2 ESR1 ETFA ETFB ETFBKMT ETFDH ETNK1 ETNK2 F2 FA2H FAAH FAAH2 FABP1 FABP2 FABP3 FABP5 FABP6 FADS1 FADS2 FADS3 FADS6 FAH FAM135A FAM135B FAR1 FAR2 FASN FAXDC2 FBXW7 FDFT1 FDPS FDX1 FDXR FECH FGF1 FGF19 FGF2 FGF21 FGF23 FGFR3 FGFR4 FGR FIG4 FITM1 FITM2 FLT1 FLT3 FMC1 FMO1 FMO2 FMO4 FMO5 FNTB FSHB FUCA1 FUT1 FUT2 FUT3 FUT5 FUT6 FUT7 FUT9 G6PC1 G6PD GAL GAL3ST1 GAL3ST2 GAL3ST3 GAL3ST4 GALC GALR2 GATA6 GBA1 GBA2 GBA3 GBGT1 GC GCDH GDE1 GDPD1 GDPD2 GDPD3 GDPD4 GDPD5 GFI1 GGPS1 GGT1 GGT5 GGT6 GGT7 GGTA1 GGTLC1 GGTLC2 GGTLC3 GHSR GIP GK GK2 GK5 GLA GLB1 GLT6D1 GLTP GLYATL2 GLYATL3 GM2A GNB3 GNPAT GOLM1 GPAA1 GPAM GPAT2 GPAT3 GPAT4 GPCPD1 GPD1 GPER1 GPIHBP1 GPLD1 GPR31 GPRC6A GPS2 GPX1 GPX4 GPX5 GSTA1 GSTA3 GSTM1 GSTM2 GSTM4 GSTP1 H6PD HACD1 HACD2 HACD3 HACD4 HACL1 HACL2 HADH HADHA HADHB HAO1 HAO2 HCAR1 HCAR2 HDHD5 HDLBP HEXA HEXB HINT2 HMGCL HMGCLL1 HMGCR HMGCS1 HMGCS2 HNF4A HPGD HPGDS HSD11B1 HSD11B2 HSD17B1 HSD17B10 HSD17B11 HSD17B12 HSD17B13 HSD17B14 HSD17B2 HSD17B3 HSD17B4 HSD17B6 HSD17B7 HSD17B8 HSD3B1 HSD3B2 HSD3B7 HSPG2 HTD2 HTR2A HTR2B HTR2C HTRA2 HYCC1 HYCC2 IAH1 ID2 IDH1 IDI1 IDI2 IFNG IGF1R IGFBP7 IL1A IL1B IL1RN IL4 IMPA1 IMPA2 INPP1 INPP4A INPP4B INPP5A INPP5B INPP5D INPP5E INPP5F INPP5J INPP5K INPPL1 INS INSIG1 INSIG2 IP6K1 IP6K2 IP6K3 IPMK IRS1 IRS2 ISYNA1 ITGB8 ITPKA ITPKB ITPKC IVD JAZF1 KAT2B KAT5 KBTBD2 KDSR KIT KLHL25 LACTB LARGE1 LBR LCAT LCLAT1 LCT LDAH LDLR LDLRAP1 LEP LEPR LGALS13 LGMN LHB LHCGR LIAS LIMA1 LIPA LIPC LIPE LIPF LIPG LIPH LIPI LIPJ LIPK LIPM LIPN LIPT1 LMF1 LONP2 LPA LPCAT1 LPCAT2 LPCAT3 LPCAT4 LPGAT1 LPIN1 LPIN2 LPIN3 LPL LRAT LRCOL1 LRP1 LRP10 LRP2 LRP5 LRP8 LSS LTA4H LTC4S LYPLA1 LYPLA2 MACROH2A1 MALRD1 MAPK14 MAPT MBLAC2 MBOAT1 MBOAT2 MBOAT4 MBOAT7 MBTPS1 MBTPS2 MCAT MCEE MECP2 MECR MED1 MFSD2A MGLL MGST2 MGST3 MID1IP1 MIF MLST8 MLXIPL MLYCD MMUT MOGAT1 MOGAT2 MOGAT3 MORC2 MPDU1 MPPE1 MSMO1 MTLN MTM1 MTMR1 MTMR14 MTMR2 MTMR3 MTMR4 MTMR6 MTMR7 MTMR8 MTMR9 MTOR MTTP MVD MVK NAA40 NAAA NAGA NAGLU NAPEPLD NCEH1 NCOA2 NCOR1 NDUFAB1 NEU1 NEU2 NEU3 NEU4 NFE2L1 NFKB1 NKX2-1 NKX2-3 NOD2 NPC1 NPC1L1 NPC2 NPHP3 NR0B1 NR0B2 NR1D1 NR1D2 NR1H2 NR1H3 NR1H4 NR1I2 NR3C1 NR4A3 NR5A1 NR5A2 NSDHL NSMAF NUDT19 NUDT7 NUDT8 NUS1 OC90 OCRL OGT OLAH OMA1 OPA3 ORMDL1 ORMDL2 ORMDL3 OSBP OSBPL10 OSBPL1A OSBPL2 OSBPL3 OSBPL5 OSBPL6 OSBPL7 OSBPL8 OSBPL9 OXCT1 OXCT2 OXSM P2RX1 P2RX7 P2RY12 P3R3URF PAFAH1B1 PAFAH1B2 PAFAH1B3 PAFAH2 PAM PANK2 PBX1 PC PCCA PCCB PCK1 PCK2 PCSK9 PCYT1A PCYT1B PCYT2 PDE3A PDE3B PDE8B PDGFA PDGFB PDGFRA PDGFRB PDK1 PDK2 PDK3 PDK4 PDSS1 PDSS2 PECR PEDS1 PEMT PER2 PEX13 PEX2 PEX5 PEX7 PGAP1 PGAP2 PGAP3 PGAP4 PGAP6 PGP PGS1 PHB2 PHYH PI4K2A PI4K2B PI4KA PI4KB PIAS4 PIBF1 PIGA PIGB PIGC PIGF PIGG PIGH PIGK PIGL PIGM PIGN PIGO PIGP PIGQ PIGS PIGT PIGU PIGV PIGW PIGY PIGZ PIK3C2A PIK3C2B PIK3C2G PIK3C3 PIK3CA PIK3CB PIK3CD PIK3CG PIK3IP1 PIK3R1 PIK3R2 PIK3R3 PIK3R4 PIKFYVE PIP4K2A PIP4K2B PIP4K2C PIP4P1 PIP4P2 PIP5K1A PIP5K1B PIP5K1C PIP5KL1 PISD PITPNA PITPNB PITPNM1 PITPNM2 PITPNM3 PLA1A PLA2G10 PLA2G12A PLA2G12B PLA2G15 PLA2G1B PLA2G2A PLA2G2C PLA2G2D PLA2G2E PLA2G2F PLA2G3 PLA2G4A PLA2G4B PLA2G4C PLA2G4D PLA2G4E PLA2G4F PLA2G5 PLA2G6 PLA2G7 PLAA PLAAT1 PLAAT2 PLAAT3 PLAAT4 PLAAT5 PLAGL2 PLB1 PLBD1 PLBD2 PLCB1 PLCB2 PLCB3 PLCB4 PLCD1 PLCD3 PLCD4 PLCE1 PLCG1 PLCG2 PLCH1 PLCH2 PLCL1 PLCL2 PLCXD1 PLCXD2 PLCXD3 PLCZ1 PLD1 PLD2 PLD6 PLEK PLEKHA1 PLIN1 PLIN5 PLP1 PLPP1 PLPP2 PLPP3 PLPP4 PLPP5 PLPP6 PLPPR1 PLPPR2 PLPPR3 PLPPR4 PLPPR5 PLSCR1 PLSCR3 PLTP PM20D1 PMVK PNLIP PNLIPRP1 PNLIPRP2 PNLIPRP3 PNPLA1 PNPLA2 PNPLA3 PNPLA4 PNPLA5 PNPLA6 PNPLA7 PNPLA8 PON1 PORCN PPARA PPARD PPARG PPARGC1A PPM1L PPP2CA PPP2R1A PPP2R5A PPT1 PPT2 PRDX6 PRKAA1 PRKAA2 PRKAB1 PRKAB2 PRKAG1 PRKAG2 PRKAG3 PRKAR2B PRKCD PRKCE PRKD1 PRKD2 PRKD3 PRKG1 PRLH PRLR PRMT3 PROCA1 PROX1 PRPF19 PRXL2B PSAP PSAPL1 PTDSS1 PTDSS2 PTEN PTGDS PTGES PTGES2 PTGES3 PTGIS PTGR1 PTGR2 PTGR3 PTGS1 PTGS2 PTPMT1 PTPN11 PTPN22 PTPRN2 PXMP4 QKI RAB38 RAB7A RARRES2 RBP1 RBP2 RBP3 RBP4 RDH10 RDH11 RDH12 RDH13 RDH14 RDH16 RDH5 RDH8 REST RETSAT RFT1 RGN RIDA RLBP1 RNF213 RORA RORC RPE65 RPTOR RUBCN RUBCNL SACM1L SAMD1 SAMD8 SC5D SCAP SCARB1 SCARF1 SCCPDH SCD SCD5 SCNN1B SCP2 SCPEP1 SCT SDR16C5 SDR42E1 SDR42E2 SDR9C7 SDS SDSL SEC14L2 SEL1L SELENOI SERAC1 SERINC1 SERINC4 SERINC5 SERPINA12 SERPINA3 SERPINA6 SESN2 SF1 SFTPB SGMS1 SGMS2 SGPL1 SGPP1 SGPP2 SH3YL1 SHH SIK1 SIRT1 SIRT2 SIRT3 SIRT4 SIRT6 SLA2 SLC16A1 SLC16A11 SLC22A13 SLC22A24 SLC22A4 SLC25A1 SLC25A17 SLC27A1 SLC27A2 SLC27A3 SLC27A4 SLC27A5 SLC27A6 SLC30A5 SLC35C1 SLC44A1 SLC44A2 SLC44A3 SLC44A4 SLC44A5 SLC45A3 SMG1 SMPD1 SMPD2 SMPD3 SMPD4 SMPDL3A SMPDL3B SNAI1 SNAI2 SNCA SNX17 SOAT1 SOAT2 SOCS1 SOCS2 SOCS3 SOCS4 SOCS5 SOCS6 SOCS7 SOD1 SORBS1 SORL1 SOX9 SPHK1 SPHK2 SPNS2 SPP1 SPTLC1 SPTLC2 SPTLC3 SPTSSA SPTSSB SQLE SRD5A1 SRD5A2 SRD5A3 SREBF1 SREBF2 ST3GAL1 ST3GAL2 ST3GAL3 ST3GAL4 ST3GAL5 ST3GAL6 ST6GALNAC3 ST6GALNAC4 ST6GALNAC5 ST6GALNAC6 ST8SIA1 ST8SIA2 ST8SIA3 ST8SIA4 ST8SIA5 ST8SIA6 STAR STARD3 STARD4 STAT5B STS STUB1 SULT1A1 SULT1A2 SULT1A3 SULT1A4 SULT1C3 SULT1E1 SULT2A1 SULT2B1 SULT4A1 SUMF1 SYNJ1 SYNJ2 TAFAZZIN TAMM41 TBL1XR1 TBXAS1 TECR TECRL TEK TEX2 TGFB1 TH THEM4 THEM5 THNSL2 THRA THRSP TIPARP TIPE3 TLCD3B TM6SF2 TM7SF2 TM9SF2 TMEM150A TMEM38B TMEM43 TMEM68 TMEM86A TMEM86B TNF TNFRSF1A TNXB TPP1 TPRA1 TPTE2 TREM2 TREX1 TRIB3 TRPV1 TSKU TSPO TTC39B TTC7A TTC7B TTPA TWIST1 TYRP1 TYSND1 UBR4 UCP3 UGCG UGT1A1 UGT1A10 UGT1A3 UGT1A4 UGT1A7 UGT1A8 UGT1A9 UGT2A1 UGT2A2 UGT2A3 UGT2B10 UGT2B11 UGT2B15 UGT2B17 UGT2B28 UGT2B4 UGT2B7 UGT8 UMOD UVRAG VAC14 VAPA VLDLR VPS54 VSIG2 WASHC1 WDTC1 WNT10B WNT4 XBP1 YWHAH ZBTB20 ZFP69 ZMPSTE24 ZNF202 ZNF670 ZPBP2
Column: Table1.xlsx-Table_S2-Table_S2_Lipid_metabolism-related_Genes_n_1407

Genes (891): ABCA1 ABCA13 ABCA2 ABCA3 ABCA5 ABCB6 ABCB9 ABCC10 ABCD1 ABCD4 ABHD6 ACAN ACE ACLY ACP2 ACP3 ACP4 ACP5 ACR ACTR10 ACTR2 ADA ADA2 ADAM8 ADORA2B ADRB2 AGA AGRN AHNAK AKR1B10 AKTIP ANK2 ANK3 ANKFY1 ANKRD27 ANPEP ANXA11 ANXA2 ANXA6 AP1B1 AP1G1 AP1M1 AP1M2 AP1S1 AP1S2 AP1S3 AP2A1 AP2A2 AP2B1 AP2M1 AP2S1 AP3B1 AP3B2 AP3D1 AP3M1 AP3M2 AP3S1 AP3S2 AP4B1 AP4E1 AP4M1 AP4S1 AP5B1 AP5M1 AP5S1 APOB APP ARG1 ARHGAP45 ARL8A ARL8B ARRB1 ARRDC3 ARSA ARSB ARSD ARSG ARSK ASAH1 ASB15 ASS1 ATG14 ATG16L1 ATP10B ATP11A ATP11B ATP11C ATP13A2 ATP6AP1 ATP6AP2 ATP6V0A1 ATP6V0A2 ATP6V0A4 ATP6V0B ATP6V0C ATP6V0D1 ATP6V0D2 ATP6V0E1 ATP6V0E2 ATP6V1A ATP6V1B2 ATP6V1C1 ATP6V1C2 ATP6V1D ATP6V1E1 ATP6V1F ATP6V1G1 ATP6V1H ATP8A1 ATRAID AZU1 B4GALT1 BACE1 BBC3 BCAN BCL10 BECN1 BECN2 BGN BIN1 BLOC1S1 BLOC1S2 BLOC1S3 BLOC1S4 BLOC1S5 BLOC1S6 BORCS5 BORCS6 BORCS7 BORCS8 BPI BRI3 BST2 BTK C3 C3AR1 C6orf120 C9orf72 CACNG2 CACNG3 CACNG4 CACNG5 CACNG7 CACNG8 CALCRL CALR CAP1 CAPN1 CAPN2 CAT CBL CBLIF CCDC91 CCT2 CCT8 CCZ1 CCZ1B CD164 CD1B CD1C CD1D CD1E CD34 CD63 CD68 CD74 CD81 CDC50A CDIP1 CDX2 CEACAM6 CEACAM8 CFTR CHGA CHID1 CHIT1 CHMP1A CHMP1B CHMP2A CHMP2B CHMP3 CHMP4A CHMP4B CHMP4C CHMP5 CHMP6 CHMP7 CKAP4 CLCN3 CLCN4 CLCN5 CLCN6 CLCN7 CLEC16A CLN3 CLN5 CLN6 CLN8 CLNK CLTA CLTB CLTC CLTCL1 CLU CLVS1 CLVS2 CMTM6 COL6A1 CORO1A CP CPLX2 CPNE1 CPNE3 CPPED1 CPQ CREG1 CRHBP CRYAB CRYBA1 CSF3 CSF3R CSPG4 CSPG5 CST7 CTBS CTNS CTSA CTSB CTSC CTSD CTSE CTSF CTSG CTSH CTSK CTSL CTSO CTSS CTSV CTSW CTSZ CUBN CXCR2 CXCR4 CYB561 CYB561A3 CYB5R3 CYBRD1 CYLC1 DAB2 DAGLB DCN DDOST DEF8 DEFA1 DEFA3 DEFA4 DENND3 DEPDC5 DNAJC13 DNAJC3 DNAJC5 DNASE2 DNASE2B DOC2A DPP4 DPP7 DRAM1 DRAM2 DSN1 DTX3L DYNC1H1 DYNC1LI2 ECE1 EEF1A1 EEF1A2 EGF EHD3 ELANE ELAPOR1 ELAPOR2 ENPEP ENPP1 ENTPD4 EPDR1 EPG5 EVA1A FABP5 FAF2 FASLG FCER1A FFAR4 FHIP1B FLCN FLOT1 FMOD FNBP1 FNIP1 FNIP2 FPR1 FRK FTH1 FTL FUCA1 FUCA2 FYCO1 GAA GABARAP GAK GALC GALNS GBA1 GC GCA GCC2 GDAP2 GDI2 GFAP GGA1 GGA2 GGA3 GGH GIMAP5 GLA GLB1 GLB1L GLB1L2 GLB1L3 GLIPR1 GLMP GM2A GNA11 GNAI1 GNAI3 GNAQ GNB1 GNB2 GNB4 GNLY GNPTAB GNPTG GNS GOPC GPC1 GPC2 GPC3 GPC4 GPC5 GPC6 GPLD1 GPR137 GPR137B GPR137C GPR143 GPR15LG GPRASP1 GRIN2B GRN GRP GUSB GYG1 GZMB GZMH HAP1 HAS2 HCK HDAC6 HEBP2 HEXA HEXB HFE HGS HGSNAT HLA-DMA HLA-DMB HLA-DOA HLA-DOB HLA-DPA1 HLA-DPB1 HLA-DQA1 HLA-DQA2 HLA-DQB1 HLA-DQB2 HLA-DRA HLA-DRB1 HLA-DRB3 HLA-DRB4 HLA-DRB5 HLA-F HMGXB4 HOOK1 HOOK2 HOOK3 HPS1 HPS4 HPS6 HPSE HRG HRNR HSD17B1 HSP90AA1 HSPA8 HSPG2 HYAL1 HYAL2 HYAL3 IDS IDUA IFI30 IFITM1 IFITM2 IFITM3 IFNAR1 IGF2R IL1B IL4I1 IMPDH1 INSR IRAG2 IRGM IST1 ITFG2 ITM2C KCNE1 KCNE2 KCNQ1 KERA KICS2 KIF13A KIF5B KIT KLC2 KLHL22 KNL1 KPTN KXD1 LAMP1 LAMP2 LAMP3 LAMP5 LAMTOR1 LAMTOR2 LAMTOR3 LAMTOR4 LAMTOR5 LAPTM4A LAPTM4B LAPTM5 LARS1 LAT LAT2 LDLR LGMN LHCGR LIPA LITAF LITAFD LMBRD1 LNPEP LPCAT1 LRBA LRP1 LRP2 LRRC8A LRRC8E LRRK2 LUM LYN LYSET LYST LYZ M6PR MAGT1 MAN2B1 MAN2B2 MANBA MAP1LC3A MAP6 MAPK1 MARCHF1 MARCHF2 MARCHF3 MARCHF8 MARCHF9 MBTPS1 MCOLN1 MCOLN3 MEAK7 MFSD1 MFSD12 MFSD8 MGRN1 MGST1 MILR1 MINAR2 MIOS MLC1 MMD MNDA MPO MPZ MREG MRGPRX2 MTM1 MTOR MVB12A MYH9 MYL11 MYO5A MYO6 MYO7A NAAA NAGA NAGLU NAGPA NAPG NAPRT NAPSA NBR1 NCAN NCF1 NCF2 NCF4 NCOA4 NCSTN NDEL1 NDP NDUFC2 NEDD4 NEU1 NEU2 NEU3 NEU4 NFAM1 NHLRC3 NKG7 NPC1 NPC2 NPRL2 NPRL3 NR4A3 NSF NSG1 NSG2 OCA2 OCIAD1 OCIAD2 OCLN OCRL OGN OMD ORM2 OSTM1 P2RX4 P2RX7 PA2G4 PADI2 PAX2 PCDHGA3 PCSK9 PCYOX1 PDE1C PDGFRB PGAP6 PI4K2A PI4KB PIGR PIK3C3 PIK3CD PIK3CG PIK3R4 PIKFYVE PINK1 PIP4K2A PIP4K2B PIP4P1 PIP4P2 PLA2G10 PLA2G15 PLA2G3 PLA2G4E PLA2G5 PLAAT1 PLAAT3 PLAC8 PLBD1 PLBD2 PLD1 PLD3 PLEKHF1 PLEKHF2 PLEKHM1 PLEKHM2 POFUT3 PON2 PPP3CB PPT1 PPT2 PRCP PRDX6 PRELP PRF1 PRKCD PRKN PRSS16 PRSS2 PRSS57 PRTN3 PSAP PSAPL1 PSEN1 PSEN2 PSMD1 PTGDR PTGDS PTGES2 PXK PYCARD PYGB RAB12 RAB14 RAB20 RAB27A RAB2A RAB34 RAB37 RAB38 RAB39A RAB3A RAB3D RAB44 RAB5C RAB7A RAB7B RAB9A RAB9B RABGEF1 RAMP2 RAMP3 RAP1B RASGRP1 RB1CC1 RBSN RDH14 RETN RHEB RHOB RILP RMC1 RNASE2 RNASE3 RNASE6 RNASEK RNASET2 RNF128 RNF13 RNF152 RNF167 RNF183 RNF19B ROCK2 RPS6KC1 RPTOR RRAGA RRAGB RRAGC RRAGD RTN4 RUBCN RUBCNL S100A13 S100A7 SCARB1 SCARB2 SCN11A SCYL2 SDC1 SDC2 SDC3 SDC4 SDCBP SEC13 SEH1L SERPINA3 SERPINB1 SERPINB13 SERPINB3 SFTPB SFTPD SGSH SH3BP4 SHKBP1 SIAE SIDT2 SLC11A1 SLC11A2 SLC12A4 SLC15A3 SLC15A4 SLC17A5 SLC17A9 SLC18A2 SLC26A11 SLC29A3 SLC2A6 SLC2A8 SLC30A2 SLC30A3 SLC30A4 SLC31A2 SLC35F6 SLC36A1 SLC36A4 SLC37A3 SLC38A7 SLC38A9 SLC39A14 SLC39A8 SLC3A2 SLC44A2 SLC45A2 SLC46A3 SLC48A1 SLC49A4 SLC66A1 SLC7A14 SLC7A5 SLCO2A1 SLCO4C1 SMPD1 SNAP23 SNAP29 SNAPIN SNCA SNX1 SNX14 SNX16 SNX2 SNX27 SNX6 SOD1 SORL1 SORT1 SPAAR SPACA3 SPACA7 SPAG9 SPG11 SPHK2 SPNS1 SPPL2A SPPL2B SPPL2C SQSTM1 SRC SRGN SRPX STARD3 STARD3NL STK11IP STOM STS STX3 STX7 STX8 STXBP2 SULT1C2 SUMF1 SURF4 SYK SYNGR1 SYT11 SYT7 SYTL4 SZT2 TAB2 TASL TCIRG1 TCN2 TECPR1 TFEB TGFBRAP1 TIAL1 TINAG TINAGL1 TLR3 TLR7 TLR8 TLR9 TM4SF5 TM6SF1 TM9SF1 TMBIM1 TMEM106B TMEM150C TMEM165 TMEM175 TMEM179B TMEM192 TMEM25 TMEM45B TMEM59 TMEM63A TMEM74 TMEM79 TMEM9 TMEM97 TMEM9B TNFAIP3 TOLLIP TOM1 TOM1L1 TPCN1 TPCN2 TPP1 TRAF3IP3 TRAK1 TRAPPC1 TREX1 TRIM17 TRIM23 TRIM29 TRIP10 TRPM2 TSC2 TSG101 TSLIG3A TSPAN1 TSPAN8 TTR TUBB TUBB4B TXNDC5 TYR UBA1 UBA52 UBXN6 UEVLD UNC13D UNC93B1 USE1 USP4 USP5 USP6 UVRAG VAMP4 VAMP7 VAMP8 VAPA VASN VAT1 VCAN VCP VIPAS39 VLDLR VMA12 VMA21 VMA22 VNN1 VPS11 VPS13A VPS13B VPS13C VPS16 VPS18 VPS26A VPS33A VPS33B VPS35 VPS36 VPS39 VPS41 VPS45 VPS4A VPS4B VPS53 VPS54 VTI1B WASHC5 WDR11 WDR24 WDR41 WDR45B WDR48 WDR59 WDR81 ZFYVE16 ZFYVE26 ZKSCAN3 ZNRF1 ZNRF2
Column: Table1.xlsx-Table_S3-Table_S3_Lysosome-relevant_Genes_n_893

Genes (8): ATP10B B4GALT1 EEF1A2 ELAPOR1 LAMP3 PLA2G10 PLAAT1 RNF183
Column: Table1.xlsx-Table_S6-Table_S6_The_biological_functions_and_known_annotations_of_the_8_identified_risk_genes

Paper: PMC12450679
